Paper: PMC8821629
Gene lists read by software from the paper's tables and supplementary files (Rummagene). Names were converted to human gene symbols, whatever the organism studied; row order is not kept.

Column: 41431_2021_Article_964.nxml--ACMG59_-_listed_disease-gene_association
Caption: 40 different genes, predominantly predisposing to oncological disease (43%) or cardiac disorders (36%) (Table **1**)  Levels of medical actionability for the 97 UFs detected in 95 individualsCHEK2CCM2APOBGRNPHKA1RTN2SPRED1
Genes (14): KCNH2, PKP2, KCNQ1, RYR2, BRCA1, APC, MSH6, SCN5A, LDLR, SDHD, MYBPC3, FBN1, RYR1, RET

Column: 41431_2021_Article_964.nxml--ACMG59_-_listed_disorder
Genes (8): ATM, BMPR2, SUFU, GJA5, FH, CDKN2A, TTN, SDHA

Column: 41431_2021_Article_964.nxml--Disorder_for_which_disease_manifestation_can_be_influenced
Genes (6): MARVELD2, GJB2, ATP2C1, C8B, CHST6, VWF

Column: 41431_2021_Article_964.nxml--Not_disclosed
Genes (7): CCM2, CHEK2, GRN, PHKA1, SPRED1, APOB, RTN2

Column: 41431_2021_964_MOESM3_ESM.xlsx-Table_S1-Unnamed_12
Caption: Between 20**1**  Supplementary Table S1
Genes (47): GJA5, CHST6, ATM, MYBPC3, TYR, CCM2, SUFU, DPYD, APC, PMS2, DSP, SPRED1, RET, BRIP1, GJB2, APOB, PKP2, VWF, TTN, GRN, RTN2, KCNH2, TNNT2, ATP2C1, SDHA, RYR2, RYR1, FBN1, SCN5A, CHEK2, FH, SDHD, ARSL, GLA, CDKN2A, C8B, CSRP3, MARVELD2, KCNQ1, BRCA2, PHKA1, MYH7, MSH6, BMPR2, LDLR, FLNC, BRCA1
